Source: Rummagene, which extracts columns of genes from supplementary tables. Genes are given as human symbols even where the study used another organism, and not in the table's order.

Genes (9): TLR1, TLR2, TLR3, TLR4, TLR5, TLR6, TLR7, TLR8, TLR9
Column: bjm-42-1056.nxml--TLR
Caption: promoter regions analysis, looking for NF-κB, interferon regulatory factor (IRF) and c-Jun recognition sites (**Table 1**)  NF-κB, IRF and c-Jun binding-sites in TLRs promoters. These sites were found analyzing in silico the TLRs promoter regions (2000pb up-stream) using AliBaba 2.1, TESS and JASPAR softwaresTLR1TLR2TLR3TLR4TLR5TLR6TLR7TLR8TLR9

Paper: PMC3768798
